Paper: PMC12443828
Source: Rummagene, which extracts columns of genes from supplementary tables. Genes are given as human symbols even where the study used another organism, and not in the table's order.

Column: fpubh-13-1672140.nxml-Table_2-No
Genes (19): FAU HTR1E PSMD1 RPS13 RPS15 RPS16 RPS17 RPS18 RPS19 RPS20 RPS21 RPS23 RPS24 RPS25 RPS26 RPS27 RPS28 RPS29 RPS5
